Paper: PMC7674511
Gene lists read by software from the paper's tables and supplementary files (Rummagene). Names were converted to human gene symbols, whatever the organism studied; row order is not kept.

Column: mmc2.xlsx-NEDDylatorCUE_G2BR-Gene_names
Caption: See also Figure S2 and **Table S1**  Table S1. Mass Spectrometry Analysis of the Substrates of NEDDylatorCUE+G2BR and NEDDylatorCUE, Related to Figure 2
Genes (336): KPRP, CLIC1, ANXA11, DYNC1H1, SRP72, SCRIB, COPG1, TAGLN2, SLC25A5, PPP2R1A, MAT2A, MDH2, PARP1, AGPS, LRPPRC, HSPA1A, BZW2, EIF2S1, NAP1L1, EIF2S2, BLVRA, SMC4, COPB1, TKFC, NUP205, VARS1, RAB7A, HSD17B4, NARS1, MSH6, HNRNPK, CAP1, PSMD2, LRRC40, SYNCRIP, TXN, FEN1, NUP155, EFTUD2, MSH2, RARS1, ARCN1, TSFM, VDAC1, MYBBP1A, FLII, HSP90B1, GLMN, NCAPD2, UBE2I, RPL10A, CAPZB, PGAM1, PSMD13, PDCD6IP, GLOD4, EXOSC6, GMPS, PFKP, RO60, RPN1, SCFD1, XPO5, EIF4A3, CANX, TMED10, ILF2, YKT6, ATP1A1, LARS1, DLAT, KHSRP, CDC5L, VCL, NUMA1, USO1, CUL4B, ACOT7, SUPT16H, DNAAF5, PSMA4, SSB, DARS1, HSPA4L, LMNB1, API5, SAE1, SPAG9, PSMC1, LAP3, RFC4, ABCD3, ANXA5, BZW1, IARS1, SF3B1, DIS3, EIF5B, MAGED2, PHB1, HSP90AA1, ARFIP2, SNRNP200, RPA1, EIF3M, CCT3, LBR, PYCR2, PFKM, CLIC4, PSMC3, RAB3GAP2, RAB5C, UBE2N, GSDMA, YWHAE, TCP1, MCM7, PRPF4, GAPVD1, ARG1, IPO7, AMFR, PSME2, BUB3, PDHB, EIF4G1, MYH10, VCP, TRIM28, ELP1, CNP, SRRT, HNRNPD, CTNNA1, ESYT1, RPS16, FAF2, SEC31A, ADSS2, CALR, RANBP2, YWHAB, CKAP5, ECI2, CPS1, FLNA, NME1, UBA6, HSPA4, ATP5PB, ENO1, PSMD1, CAPNS1, HSPA9, AGL, AGK, PGK1, RFC3, DIMT1, NPM1, CCT5, TMPO, PLS3, RAB8A, HNRNPR, MYH9, MCM5, CNOT1, ARF4, PRDX6, ACAT1, ALDOA, ARL8A, TIMM50, YWHAG, ATP6V1C1, BAG6, HYOU1, NUP93, RANGAP1, GSTP1, VIM, HNRNPF, DNM1L, HSPH1, AP1G1, ACTN4, ALDH7A1, ATP5F1B, EZR, SRPRB, NSF, UCHL5, PSMC2, FLNB, APEX1, ETFB, BPNT1, YWHAH, CAD, NCBP1, NCAPG, EPRS1, CKAP4, PRPF6, CUL2, IPO4, TRAP1, COPA, APRT, HSPA5, TNPO1, HDLBP, PRMT1, HSD17B10, LPCAT1, FASN, CCT4, TLN1, GCN1, PYGL, ATP6V1E1, NUDT21, PPIB, PCNA, SUCLA2, PFKL, HNRNPM, KIF5B, RPS2, SFXN1, ADRM1, AIFM1, UQCRC1, CLTC, SRP14, EIF3L, DRG1, GDI1, ETF1, WARS1, ACTR3, PPIA, PSME3, ETFA, ANXA6, RBM26, ATP5PO, PRKDC, OXSR1, EDC4, RNPEP, EPPK1, TKT, DSP, EIF3E, EIF3A, MIEF1, PGM1, IPO5, PSMD11, KIF11, FKBP4, PHGDH, ABCE1, GTF2I, ATG4B, IGF2BP3, HSPD1, ADH5, IMMT, SMC2, LETM1, MDH1, SF3A3, PRPF8, DCXR, BSG, TIMM44, TOR1AIP1, YWHAZ, KPNA3, DYNC1LI1, XPO1, GNG12, HNRNPDL, WDR1, SRP54, CCT6A, ATP6V1A, USP5, KPNA2, AMOT, HDAC2, PSMC6, SLC25A3, LRRC47, CDC42, ATP5F1A, KPNB1, MATR3, SRP68, MKI67, XRCC5, PPM1G, AK2, CACYBP, SNU13, MCM3, SMC1A, HARS1, HADHA, VDAC2, AARS1, YARS1, YWHAQ, PSAT1, GDI2, PDE12, CASP14, CSE1L, PDIA6, ANXA7, DMD, IRS4, GNG5, RUVBL2, TPI1, CAND1, CDK1, CBR1, CYRIB, HSPA8, RBM39, GSTM3

Column: mmc2.xlsx-NEDDylatorCUE-Gene_names
Caption: See also Figure S2 and **Table S1**  Table S1. Mass Spectrometry Analysis of the Substrates of NEDDylatorCUE+G2BR and NEDDylatorCUE, Related to Figure 2
Genes (96): MOGS, RPS5, PRSS3, MAT2A, BLMH, GBP1, DSP, DNMT1, CISD2, EIF2B3, USH2A, RPL9, FASN, LMAN2, DSG1, CTSD, COL6A3, FAF2, TGM3, GANAB, ACTN4, PTBP1, DYM, RPL5, CCT4, MRPS5, MUC19, PKM, SLC25A5, LBR, CAD, MRPL2, ILF3, OGN, IQGAP2, CORO1C, STT3B, TRAP1, TXN, CUL4B, PDIA6, PFAS, DDX42, CEL, PARP1, FABP5, CSE1L, YWHAG, EMC3, RPL31, VPS35, JUP, AZGP1, AMFR, ELAC2, TUBB, TNFSF12, PAICS, CSTA, PRPF8, SND1, CALML5, PRDX1, MRPL20, MYL9, RNF31, PDIA2, NACA, PRDX2, CAT, RPL18A, RPS9, POP1, FBRS, SYCP1, MYO1B, MOV10, ALDOC, RPL21, S100A9, HACD3, RPN2, RPS13, CUL1, SCAF4, INA, BYSL, PCCA, ABCB10, POF1B, P4HB, MAPK1, SULT1C2, HSPA1A, RPS3, POSTN
